Paper: PMC4981266
Gene lists read by software from the paper's tables and supplementary files (Rummagene). Names were converted to human gene symbols, whatever the organism studied; row order is not kept.

Column: 1629.nxml--P
Caption: Figure S1D. The ranking of these factors according to their P-values and log-odds ratios (**Table 1**)  The 10 top-ranked transcription factorsJUNDBRCA1NR2C2CEBPBIKZF1MEF2ACHD1ZBTB33SIX5RCOR1
Genes (10): YY1, PML, PAX5, IKZF1, CEBPB, RELA, ATF2, JUND, CHD1, MEF2A

Column: 1629.nxml--Unnamed_2
Caption: Figure S1D. The ranking of these factors according to their P-values and log-odds ratios (**Table 1**)  The 10 top-ranked transcription factorsJUNDBRCA1NR2C2CEBPBIKZF1MEF2ACHD1ZBTB33SIX5RCOR1
Genes (10): JUND, BRCA1, ZBTB33, RCOR1, MEF2A, CHD1, IKZF1, CEBPB, NR2C2, SIX5
